Gene lists read by software from the paper's tables and supplementary files (Rummagene). Names were converted to human gene symbols, whatever the organism studied; row order is not kept.

Genes (7): WDR62, CEP152, CDK5RAP2, ASPM, MCPH1, CPAP, STIL
Column: 1742-4682-10-61-S4.xls-Sheet1-Gene; 1742-4682-10-61-S3.xls-Sheet1-Genes
Caption: blocks with the ruler indicating positions of these conserverd regions (Figures 11, 12, 13, 1**4**)  Additional file 4Common Deletions in Four Orthologs in Reference to Human  Click here for file

Paper: PMC4015606
